Paper: PMC2576349
Source: Rummagene, which extracts columns of genes from supplementary tables. Genes are given as human symbols even where the study used another organism, and not in the table's order.

Column: 1471-2156-9-62.nxml--Gene_name; 1471-2156-9-62-S3.xls-Additional_file_3-Additional_file_3_Primer_information
Caption: by careful selection from populations known from prior data to have experienced minimal introgression [**1**]  Neutrality statistics for six genes re-sequenced in European and African B.taurus and B.indicus cattleART4AfricaEuropeBos indicusCD2TYROBPIL2IL13IL5
Genes (6): ART4, CD2, IL13, IL2, IL5, TYROBP
